Source: Rummagene, which extracts columns of genes from supplementary tables. Genes are given as human symbols even where the study used another organism, and not in the table's order.

Genes (5): PTN GDNF NGF NTF3 BDNF
Column: 41598_2017_Article_14331.nxml--Compartment_1
Caption: in the opposite side while control (+) group had mixed-nerve-cap in both compartments (Table **2**)  Experimental groups for single and combination neurotrophic factors in a Y-choice assayBDNFGDNFNT-3PTNNGFNerve-capBDNF + GDNFTibialMuscle-cap

Paper: PMC5662603
